Paper: PMC7469914
Source: Rummagene, which extracts columns of genes from supplementary tables. Genes are given as human symbols even where the study used another organism, and not in the table's order.

Column: 12859_2020_Article_3644.nxml--Abbr
Caption: state-of-the-art algorithms were applied to the generated datasets which have been presented in Table **1**  The properties of the generated datasetsTRAATECARNICFELNIFNISDOXPRA
Genes (5): AFF1, ATM, S100A6, SLC5A5, TRA
